Gene lists read by software from the paper's tables and supplementary files (Rummagene). Names were converted to human gene symbols, whatever the organism studied; row order is not kept.

Genes (9): BPTF, LRCH1, VDAC2, NFAT5, SAMD8, ARL17B, PCSK6, HMBS, ATAD5
Column: DataSheet2.xlsx-Supp_Table_5-Unnamed_1
Caption: Click here for additional data file

Genes (19): HMBS, VPS11, COMTD1, PCSK6, CLEC18A, PTPMT1, VDAC2, KANSL1, SORCS3, BPTF, LRRC37A2, SLC37A4, LRRC37A, FAM180B, KCNA4, KPNA2, DUSP29, ARL14EP, LRCH1
Column: DataSheet2.xlsx-Supp_Table_5-Unnamed_7
Caption: Click here for additional data file

Genes (16): BPTF, PNPLA3, ATG7, ARL17B, LRCH1, HMBS, OPN5, SAMD8, PCSK6, VDAC2, SORCS3, NUP85, ATAD5, SATB1, NFAT5, CDKL1
Column: fgene-12-787545.nxml--Locus_name
Caption: 11 experiment-wide significant independent loci (>1 Mb from any of our other reported loci, **Table 1**)  Atherosclerosis trait N-GWAMA analysis and results. Trait 3 p value will have a value of NA if there were only 2 traits analyzed. Conditional posterior probability represents the probability of the trait-to-trait colocalization analysis (e.g., PP4/(PP3 + PP4))SATB1LRCH1CTGE1/CTGE2PCSK6SAMD8NFAT5SPP2CPNPLA3HMBSATAD5ARL17NUP85ZN536BPTFOPN5OR4CDZN268VDAC2ATG7CBPC2L2HDHMPPD2S4A8SORCS3LTOR3KPCD1CDKL1TMM18

Paper: PMC8847690
